Paper: PMC4317917
Gene lists read by software from the paper's tables and supplementary files (Rummagene). Names were converted to human gene symbols, whatever the organism studied; row order is not kept.

Column: cas0105-0749.nxml--Gene_name
Caption: negative for hepatitis B surface antigen and hepatitis C antibody, so-called “NBNC-HCC”, is rapidly increasing.(6**1**)  Thirty CpG sites corresponding to 14 gene promoters that were commonly hyper- or hypomethylated in both hepatitis B core antibody (HbcAb) (−) and HBcAb (+) liver tissue samplesMean difference‡HypermethylatedCD80NPBWR1CD44USP2TTC9CCDC64BSOX9SRCHypomethylatedRPS6KA1PTPN14TRIM10PDGFAATP11ADEGS2
Genes (14): PDGFA CD80 TTC9 NPBWR1 USP2 ATP11A DEGS2 TRIM10 BICDL2 CD44 PTPN14 SOX9 RPS6KA1 SRC
